Paper: PMC10691033
Gene lists read by software from the paper's tables and supplementary files (Rummagene). Names were converted to human gene symbols, whatever the organism studied; row order is not kept.

Column: 13023_2023_2989_MOESM1_ESM.docx-0-ALK
Caption: (MRI), radionuclide bone scans or FDG-PET, were collected. Genetic testing via targeted sequencing of **1**  Additional file 1: Table S1. 183 candidate genes for target sequencing. Table S2. Mutations of adult patients with unifocal LCH
Genes (30): ASXL1, BRAF, CCND1, CCR7, CDKN2A, COL6A6, DNMT3A, EOMES, FAS, FOXP3, GRK4, IDH2, KDM6A, KMT2D, MAPK1, MLH1, NCOA2, NOTCH1, PBRM1, PDGFRA, PKNOX2, PRF1, RBM10, RYR2, SH2D1A, SOS1, STAT3, TET2, TTN, WT1

Column: 13023_2023_2989_MOESM1_ESM.docx-0-ANKRD50
Genes (30): ATM, BCL2L1, BRD4, CD274, CDKN2B, CSF1R, DUSP4, ERBB2, FBXW7, GATA1, HLA-DQA1, ING1, KDR, KMT2E, MAPK8, MSH2, NCOA4, NOTCH2, PBX1, PHIP, PLXNA2, PTEN, RET, SCN1A, SHOC2, SPRED1, STK11, TLR7, U2AF1, XIAP

Column: 13023_2023_2989_MOESM1_ESM.docx-0-ANO10
Genes (30): ATP4A, BCOR, CALR, CDC73, CEBPA, CSF3R, ECE1, ERBB3, FCGBP, GATA2, HLA-DQB2, ITIH6, KIF5B, KRAS, MAPK14, MSH6, NCOR2, NRAS, PCDHA8, PICK1, PMS2, PTPN11, RICTOR, SEC62, SLC10A6, SREBF1, STX11, TLR8, UNC13B, ZRSR2

Column: 13023_2023_2989_MOESM1_ESM.docx-0-AP3B1
Genes (28): ATP9A, BCORL1, CASK, CDH1, CEP85, CTNNB1, EFNA4, ERBB4, FGFR2, GNAQ, HNF1A, IKBKG, JAK1, KIR2DL4, LYST, MDM2, NT5DC3, PDCD1, PIK3CA, PNISR, RAB27A, ROS1, SETBP1, SLC29A3, SRSF2, STXBP2, TP53, UNC13D

Column: 13023_2023_2989_MOESM1_ESM.docx-0-ARAF
Genes (28): ATRX, BIRC3, CBL, CDK6, CHEK2, DKK2, EGFR, ETV6, FGFR3, GNAS, HRAS, JAK2, KIT, MAP2K1, MDM4, MYC, NF1, NTRK1, PDCD1LG2, PIK3CD, POLD1, RAF1, RPS6, SETD2, SMAD6, ST8SIA1, TAP2, VCL

Column: 13023_2023_2989_MOESM1_ESM.docx-0-ARID1B
Genes (29): B2M, CDKN1A, CHMP1A, DNAH7, EMSY, EZH2, FLT3, GPR15, GREB1L, IDH1, KDM5A, KMT2B, LRTM3, MAP3K1, MET, MYD88, NFKB1, PAX5, PDCD2, PIK3R2, POLE, RB1, RUNX1, SF3B1, SMPD1, STAG2, TERT, TSC1, VEGFA

Column: 13023_2023_2989_MOESM1_ESM.docx-1-Gene
Genes (24): ALK, ATM, BRAF, CBL, DNMT3A, EGFR, ERBB3, ERBB4, KDR, KRAS, MAP2K1, MAPK8, MYC, NOTCH1, NOTCH2, NRAS, PHIP, PIK3CA, PIK3CD, PMS2, PTEN, SLTM, TET2, TP53
